Paper: PMC2883998
Gene lists read by software from the paper's tables and supplementary files (Rummagene). Names were converted to human gene symbols, whatever the organism studied; row order is not kept.

Column: pone.0011025.s001.xls-Supplemental_tables-Unnamed_2
Caption: at least 186 RNAi targets suppressed intracellular proliferation of F. tularensis, consistently and reproducibly (**Table S1**)  Confirmed host factors required for proliferation of F. tularensis in D. melanogaster cells. Further descriptive information on individual RNAi target can be found at the Drosophila RNAi Screening Center (DRSC) website (flyrnai.org) using the indicated DRSC amplicon. L (L. monocytogenes), M (Mycobacterium), C (Chlamydia). Phenotype strength are described as strong (3), medium (2), or weak (1). * Selected genes homologues in mammalian cells.(0.12 MB XLS)  Click here for additional data file
Genes (63): ACTB AIMP1 ARCN1 ARPC4 C2CD5 C9orf78 CHRM3 CHRNA2 CNBP CNPPD1 COPB1 COPZ1 COX6A1 CPVL CSNK2B DAG1 DCHS1 DCPH1 DNAJC12 DONSON DPP4 DYNLT2B EIF1AX EMC4 EXOSC1 FOXO3 GET4 GFER GGPS1 HSP90AA1 HSPD1 HTR1A ITGA7 KCNK16 LDB3 LPCAT1 MAP2K3 MARF1 MLF2 NCAPH PARVB PEX11B PGPEP1 PLXDC2 PPP1R2 PRKX PSMC1 PTOV1 RAB21 RAB8A SCARB1 SEMA5B SERPINB9 SLC39A6 SNRPD3 SOS2 SPO11 SRPRB TMED2 TMEM181 TRAPPC2 UBE2C ZBED1
